Gene lists read by software from the paper's tables and supplementary files (Rummagene). Names were converted to human gene symbols, whatever the organism studied; row order is not kept.

Genes (16): ABCG1, ARHGEF39, ASNS, B4GALNT1, ETS1, FAM111A, HENMT1, LHFPL2, NPNT, PYCR1, RELB, RNASE7, SCRN1, TGFB3, TMEM184B, WNT7B
Column: FEB4-8-1280.nxml--Unnamed_0
Caption: We screened 1**4**  Validated genes of miR‐99a‐5p from the GEO, TCGA, and miRwalk databases and literatureHOXA1TNFAIP8L1TRAM2GUCY1A3PAPLNAFAP1L1PRSS23RGS3ECE1PDGFRBUBE2L6FLRT2IPO9KRBA1C10orf35ODC1SYT7

Genes (18): ACVR1, CELSR1, DKK3, EXT2, FADD, IGF2BP2, ITGA3, LAMA5, MAPK12, MARVELD3, MTMR3, NCS1, NRBP2, PIK3CD, SH3PXD2B, STRA6, TAPBP, U2SURP
Column: FEB4-8-1280.nxml--Genes

Genes (17): ADAM8, AGO2, ANGPT2, C1QTNF1, DDIT4, EPB41L4B, FOXM1, IGF1R, NAV1, ORAI2, PIMREG, RNF213, SH2B3, SLC1A4, SLC39A14, TSPAN9, WARS1
Column: FEB4-8-1280.nxml--Unnamed_2

Genes (17): ANTXR2, BCAM, BICD1, COL5A1, COL6A2, DNASE2, FANCA, GPR68, HIP1, KIRREL1, LBH, MISP, MTOR, MXRA8, SLC2A6, TTYH3, TUSC3
Column: FEB4-8-1280.nxml--Unnamed_3

Genes (17): APH1B, CASK, CTLA4, DLX5, GJB4, HAS2, HSP90B1, KIAA0930, MFAP5, MN1, MPP3, NOX4, NRIP3, SLC44A1, STC2, STK10, YEATS2
Column: FEB4-8-1280.nxml--Unnamed_4

Genes (17): AFAP1L1, ECE1, FAM241B, FLRT2, GUCY1A1, HOXA1, IPO9, KRABD3, ODC1, PAPLN, PDGFRB, PRSS23, RGS3, SYT7, TIPE1, TRAM2, UBE2L6
Column: FEB4-8-1280.nxml--Unnamed_5

Paper: PMC6070648
